Gene lists read by software from the paper's tables and supplementary files (Rummagene). Names were converted to human gene symbols, whatever the organism studied; row order is not kept.

Genes (55): AGER, AIM2, APIP, CASP1, CASP3, CASP4, CASP5, CASP6, CASP8, CD274, CEBPB, DDX3X, DHX9, EEF2K, ELAVL1, FGF21, FOXO3, GBP1, GJA1, GSDMA, GSDMB, GSDMC, GSDMD, GSDME, GZMA, GZMB, HDAC6, HMGB1, IL18, IL1B, IRF3, MALT1, MST1, NAIP, NEK7, NLRC4, NLRP1, NLRP3, NLRP9, P2RX7, PECAM1, PRDM1, PRF1, PRTN3, PYCARD, SERPINB1, SQSTM1, STING1, STK4, TET2, TFAM, TP53, TREM2, TXNIP, ZBP1
Column: peerj-09-12304-s005.docx-0-Gene_symbol
Caption: 146 protein domains for specific pyroptosis genes were collected from the GeneCards database (https://www.genecards.org) (**Table S1**)  The 146 pyroptosis-related genes  Click here for additional data file

Genes (65): AKT1, ALK, ANO6, ANXA2, APOL1, ATF6, BCL2, BECN1, BIRC2, BIRC3, BNIP3, BST2, BTK, CAMP, CAPN1, CD14, CHI3L1, CLEC5A, CPTP, CTSG, CXCL8, EGFR, FADD, GBP5, GLMN, GPER1, GSTO1, IFI16, IL13, IL13RA2, IL1RN, IL32, IL36B, IL36G, IRF1, IRF2, IRGM, JUN, LRPPRC, LY96, LYST, MDM2, MEFV, MKI67, MRE11, NFKB1, NLRP13, NLRP7, NOS1, NOS2, NR1H2, ORMDL3, PANX1, PARP1, POP1, PYDC2, RIPK3, SIRT1, STAT3, TLR2, TNF, TP63, TUBB6, UBE2D2, VIM
Column: peerj-09-12304-s005.docx-0-Gene_symbol_1

Paper: PMC8520690
